Paper: PMC9613477
Source: Rummagene, which extracts columns of genes from supplementary tables. Genes are given as human symbols even where the study used another organism, and not in the table's order.

Column: 41564_2022_1247_MOESM4_ESM.xlsx-Fig_1_f-Unnamed_0
Genes (5): IFIT1 CCL5 MX1 SOD2 PTGS2
